Paper: PMC10944991
Source: Rummagene, which extracts columns of genes from supplementary tables. Genes are given as human symbols even where the study used another organism, and not in the table's order.

Column: fimmu-15-1372369.nxml-Table_2-Unnamed_0
Genes (5): MAB21L3, DIO3, DIO2, UBA7, ACKR2
